Source: Rummagene, which extracts columns of genes from supplementary tables. Genes are given as human symbols even where the study used another organism, and not in the table's order.

Genes (141): ACBD6 ACTR8 ADD2 AFAP1L2 AGAP1 ARHGAP42 ASPM ASPN ATF7 ATF7IP ATP1B1 ATP2A3 BRD9 C19orf12 C1orf52 CACHD1 CALML3 CAPN5 CASTOR2 CCDC91 CD5L CEBPB CEP192 CMA1 CNOT8 COL9A1 COMP COX15 CPA3 CPZ CTSG CYP11B2 DAPK2 DCD DCN DNAAF10 DTX3 DYNLT1 DYNLT3 ECM1 EIF1AY ENTPD7 EPHA3 FAM89B FBLN1 FBN1 FLRT2 GCLM GGT5 GLT8D2 GPR155 GPRC5C GSTT1 GTPBP2 IFT81 INO80 IRX5 ITGA2B ITGBL1 ITPRIP JMJD8 KRT9 KYNU LAMA4 LAMC1 LIPE LMF1 LRIG3 LRRC14 LRRC8C MASP1 MCTP2 MFAP4 MGST3 MICU1 MMRN1 MSRB3 MTCL2 MUC5B MYL4 NGEF NID2 NPR2 NUDCD2 OAS1 ORMDL1 OSGEPL1 PALS1 PANX3 PCBD1 PCBP3 PDCD5 PHF21A PIP4K2C PIP5K1C PLCH1 PLIN4 PNPLA2 PODN POLR2M PRKAB1 PRSS3 PUDP PYROXD1 RAB29 RAF1 RECK RGS12 RPP14 RSPRY1 RTEL1 SCAP SDCCAG8 SERPINA3 SLC2A3 SLC37A3 SMOC2 SNX14 SPON1 SSH3 TAPT1 THNSL1 TIMM13 TMEM164 TMEM231 TNRC6B TPK1 TTC7A TUBAL3 TUBB1 TWSG1 UBE2Q2 UCHL1 UHRF2 UNC119B USP15 VPS39 WDR75 ZFYVE19 ZNF724 ZNHIT2
Column: mmc2.xlsx-Table_S2a_RG_vs_PG-Unnamed_1

Genes (203): AAMP ABCC5 ACACB ACCS ACP5 ACTN1 ADAT3 ADD1 ADD2 ALOX12B AMOT AMOTL2 ANK1 APIP ARAF ARHGAP42 ARHGAP9 ASB6 ASS1 ASTE1 ATAD3C AURKAIP1 AZI2 BCS1L BLTP2 BMPR2 BRD9 C4BPA CALML3 CAMK2B CAPN5 CAVIN2 CCDC50 CCDC91 CHSY3 COL4A3 COX15 COX5A COX7A1 CSGALNACT2 CTSG CYP2U1 DAPK2 DDX31 DMTN DTNB DYNLT3 EEF1E1 EMSY EPB41 EPB42 EPM2A EZR F13B FAM171A1 FBXO4 FDXR FERMT3 FGA FGB FGG FIG4 FKBP5 FUCA2 GABRG1 GALNT5 GASK1B GATAD2B GET4 GNA12 GP1BA GTPBP2 GTPBP3 GUCY1A2 H3-7 HACD4 HAUS3 HDAC8 HELZ HLA-C HLA-DRB4 HMGCS1 HMOX2 HP HPR INO80 IQSEC1 IRAG2 ITGA1 ITGA2B ITGA4 ITGB3 ITM2C KIAA0319L LRRC8C LTF LYSMD3 LZTFL1 MAPK9 MARK4 MASP1 MGRN1 MGST3 MICAL2 MOSPD2 MPP1 MPV17L2 MSH3 MTSS2 MYOF NAT14 NAXE NDUFAF7 NEK1 NEK7 NOL7 NT5C3B NUDT16L1 OAT OLFML2A OPHN1 ORMDL1 OSGEPL1 OXCT1 PAIP1 PALS1 PATL1 PAXBP1 PER1 PF4 PHF6 PIN4 PLCH1 PPBP PPP2R2D PSAT1 PTGES3 PTH1R RAB27B RAD1 RAPGEF6 RBIS RBL2 RBSN RHAG RHD RIMOC1 RLF RNF7 RPAP3 RPP14 RPS29 RSF1 SCO2 SELENOH SFXN3 SFXN5 SLC25A16 SLC37A3 SLC44A2 SLC4A1 SLF1 SMAD9 SMOC2 SNIP1 SNX11 SOD1 SPNS1 SPOCK1 SPTA1 SPTB STOM SUMO3 TAB3 TAX1BP3 TBC1D23 TMEM231 TNIP1 TPRKB TPST2 TRAF2 TRIM2 TRIM26 TRPV2 TSC1 TTC21B TTC7A TUBB1 TULP3 TXN UBE2E3 UCK2 UHRF2 USP6NL UST UTP23 UVRAG WDR75 WIPF2 WIPI2 ZMIZ2 ZNF318 ZNF451
Column: mmc2.xlsx-Table_S2b_MG_vs_PG-Unnamed_1

Genes (20): ANK1 CMA1 CTSG DMTN EPB41 EPB42 FGA FGB FGG GP1BA ITGA2B PALS1 PF4 PIP4K2C PIP5K1C PPBP RHAG SLC4A1 SPTA1 SPTB
Column: mmc5.xlsx-Sheet1-Unnamed_3

Genes (24): ANK1 C3 C4BPA COL6A3 CPA3 CTSG EPB41L2 EPB42 FGA FGB FGG GP1BA ITGA11 ITGA2B ITGA4 ITGA5 ITGB3 LAMA4 LAMC1 MGST3 PLCH1 SERPINC1 SLC4A1 SPTA1
Column: mmc6.xlsx-Additional_file_6-Unnamed_2

Paper: PMC11381801
